Paper: PMC9433360
Gene lists read by software from the paper's tables and supplementary files (Rummagene). Names were converted to human gene symbols, whatever the organism studied; row order is not kept.

Column: 10911_2022_9523_MOESM13_ESM.xlsx-PAM50_genes_present_in_data-Gene_Name; 10911_2022_9523_MOESM13_ESM.xlsx-PAM50_centroids_44_genes-Gene_Name
Caption: The CMGT RNAseq dataset included expression of 44 of the PAM50 genes (Supplementary File **3**)  Supplementary file13 (XLSX 15 KB)
Genes (44): BCL2 CCNE1 TMEM45B MYBL2 TYMS SFRP1 ACTR3B PTTG1 UBE2C KRT14 MMP11 ERBB2 PGR MDM2 MAPT BAG1 BLVRA KRT5 RRM2 FGFR4 NDC80 FOXA1 SLC39A6 CDC6 NUF2 MELK GPR160 KIF2C MYC ESR1 GRB7 ANLN CCNB1 PHGDH CENPF CDC20 MLPH ORC6 CEP55 UBE2T CDH3 MKI67 EXO1 EGFR
